Paper: PMC5725021
Source: Rummagene, which extracts columns of genes from supplementary tables. Genes are given as human symbols even where the study used another organism, and not in the table's order.

Column: oncotarget-08-100296.nxml--Gene
Caption: Genotype frequencies are summarized in Table **3**  Genotype frequencies of CYP2B6, CYP2C9, CYP2C19, CYP2D6, CYP3A4, CYP3A5, SULT1A1, SULT2A1, and UGT2B7 genesCYP2B6CYP2C9CYP2C19CYP2D6CYP3A4CYP3A5SULT1A1SULT2A1UGT2B7
Genes (9): CYP2B6 CYP2C19 CYP2C9 CYP2D6 CYP3A4 CYP3A5 SULT1A1 SULT2A1 UGT2B7

Column: oncotarget-08-100296.nxml--Polymorphism
Genes (6): CYP1A2 FMO1 FMO3 NR1I2 SULT1E1 UGT2B15
